Paper: PMC11597469
Gene lists read by software from the paper's tables and supplementary files (Rummagene). Names were converted to human gene symbols, whatever the organism studied; row order is not kept.

Column: pharmaceuticals-17-01558.nxml-Table_5-Target
Genes (25): AKT1 BCL2 BCL2L1 CASP3 CCND1 CTNNB1 EGFR ERBB2 ESR1 GSK3B HSP90AA1 ICAM1 IL2 IL6 JUN MAPK3 MMP9 MTOR PPARG PTGS2 PTPRC SRC STAT3 TGFB1 VCAM1

Column: pharmaceuticals-17-01558.nxml-Table_5-Target_1
Genes (25): ABL1 ACE AGTR1 FGF2 FYN HDAC1 IGF1R IKBKB JAK2 KDR KIT MAPK1 MAPK14 MAPK8 MMP2 MPO NOS3 NR3C1 PARP1 PDGFRB PPARA PRKCA PTK2 PTPN11 TNFRSF1A
